Paper: PMC10167379
Gene lists read by software from the paper's tables and supplementary files (Rummagene). Names were converted to human gene symbols, whatever the organism studied; row order is not kept.

Column: DataSheet_1.xlsx-Plate_1-GE_48x48_Fast_PCR_Melt_v2; DataSheet_1.xlsx-Plate_2-GE_48x48_Fast_PCR_Melt_v2
Caption: PCR array raw data Data files containing raw data for the Fluidigm Biomark PCR Array experiments performed on NECs and PBECs at ALI, as described in   Click here for additional data file
Genes (30): RELA, CAMP, IL37, ATP5F1B, TSLP, MAPK3, NOD2, AGER, IRF7, TNF, NLRP1, MYD88, GAPDH, MAPK8, CXCL8, RPL13A, IRAK1, NLRP3, ALPK1, CCL2, ICAM1, YWHAZ, IL6, CASP1, IRF5, NOD1, TLR4, TLR2, TRAF6, LYZ
